Source: Rummagene, which extracts columns of genes from supplementary tables. Genes are given as human symbols even where the study used another organism, and not in the table's order.

Genes (9): FOXP1, FOXP2, HPRT1, DTNBP1, PAX6, ACTB, ERBB4, DISC1, COMT
Column: v1.xml-Table_1-Gene

Paper: PMC3947234
